Paper: PMC9673905
Source: Rummagene, which extracts columns of genes from supplementary tables. Genes are given as human symbols even where the study used another organism, and not in the table's order.

Column: Data_Sheet_1.docx-1-Target
Caption: meets the nutritional requirements of pigs according to NRC (2012), as is shown in **Supplementary Table S1**  Click here for additional data file
Genes (11): SLC2A1, PECAM1, CCL2, SLC2A3, SOD3, IL6, SOD2, GAPDH, GPX4, SOD1, SLC7A1
